Gene lists read by software from the paper's tables and supplementary files (Rummagene). Names were converted to human gene symbols, whatever the organism studied; row order is not kept.

Genes (72): AKT1, AKT3, ATF2, BCR, CCND1, CCNE1, CDK2, CDK6, CHUK, CREB1, CSF1R, EGFR, EIF4EBP1, FGF20, FGFR1, FGFR2, FGFR3, FGFR4, FLT3, GSK3A, GSK3B, HSP90AB1, HSP90B1, IFNAR1, IL7R, INSR, IRS1, JAK1, JAK2, KDR, KIT, LYN, MAP2K1, MAP2K2, MAPK1, MET, MLST8, MTOR, NFKB1, NGFR, NTRK1, PDGFRA, PDGFRB, PDPK1, PFKFB2, PIK3CB, PIK3CD, PIK3CG, PIK3R1, PIK3R2, PIKFYVE, PIP5K1C, PPP2R5D, PRKAA1, PRKAA2, PRKCA, PTEN, PTK2, PXN, RAC1, RAF1, RPS6KB1, RPTOR, SOS1, STK11, SYK, THBS1, THBS3, THEM4, TSC2, YWHAB, YWHAZ
Column: Table_1.xlsx-Sheet1-Protein_Name

Paper: PMC11148291
